Source: Rummagene, which extracts columns of genes from supplementary tables. Genes are given as human symbols even where the study used another organism, and not in the table's order.

Genes (5): CD19, CD34, NT5E, PTPRC, THY1
Column: v1.xml-Table_2-Cell_Surface_Marker

Paper: PMC3305849
